Paper: PMC9244801
Source: Rummagene, which extracts columns of genes from supplementary tables. Genes are given as human symbols even where the study used another organism, and not in the table's order.

Column: Table_1.XLSX-Sheet1-Unnamed_2
Caption: associations on a region of chromosome X between 102,884,842 and 112,136,902 bp (Figure 2A; **Supplementary Table S1**)  Click here for additional data file
Genes (8): ENOX2, FRMD7, GRIA3, HS6ST2, IGSF1, PRR32, STK26, TENM1
